Paper: PMC5636641
Gene lists read by software from the paper's tables and supplementary files (Rummagene). Names were converted to human gene symbols, whatever the organism studied; row order is not kept.

Column: v1.xml-Table_1-Nearestgene
Genes (46): RDH5 RBFOX1 CD63 PTPRR RORB FXN LAMA2 C4BPA ZMAT4 TJP2 BMP4 HAT1 BMP3 GRIA4 KCNQ5 GJD2 PDE11A KCNMA1 PRSS56 SHISA6 PCCA BICC1 CHRNG RGR MYO1D LRRC4C CDHR1 CD55 ALPG TOX SIX6 CHD7 CACNA1D DLG2 BMP2 TMEM98 LRIT1 CYP26A1 C14orf39 ZBTB38 RASGRF1 EIF4E2 LRIT2 METAP1D CFAP299 SLC25A12
